Paper: PMC6241693
Source: Rummagene, which extracts columns of genes from supplementary tables. Genes are given as human symbols even where the study used another organism, and not in the table's order.

Column: copd-13-3733.nxml--Gene_Symbol; copd-13-3733.nxml--Gene_symbol
Caption: in extracellular matrix-associated column, oxidative stress column, inflammation column, and others column (shown in **Table 3**)  Known driver genes of COPD as grouped into four categoriesVEGFAGABPAMTHFRSPARHSPA1BCATOGG1PDE4DTCEAL1BCL2DBPHCK
Genes (6): BAG4, DNAJB14, DPM3, IFT140, KANK1, USP33

Column: copd-13-3733.nxml--Translational_regulation
Genes (64): ALG5, BAG4, CHCHD1, DOLPP1, DPM1, DPM2, DPM3, GNAI1, GNAI3, GNAO1, GNB1, GNB2, GNB3, GNG2, HSPA8, HSPA9, MESD, MRPS10, MRPS12, MRPS14, MRPS15, MRPS22, MRPS23, MRPS24, MRPS31, MRPS33, MRPS5, MVB12A, MVB12B, NDC1, NFATC2IP, NUP107, NUP188, NUP205, NUP35, NUP58, NUP62, NUP93, PAIP1, PARP1, PIAS3, PPIA, RAE1, RANGAP1, RPL10L, RPL12, RPL13A, RPL18, RPL18A, RPL8, RPS15, RPS3, RPS9, SEPSECS, SIL1, SUMO1, SUMO2, SUMO3, SUMO4, TP53, TSG101, VPS37A, VPS4A, ZNF451

Column: copd-13-3733.nxml--Signaling_pathway
Genes (55): ABL1, ADCY3, ARRB1, ARRB2, CCR2, CRKL, CXCL8, CXCR2, FPR1, FPR2, GNA11, GNA15, GNAI1, GNAI3, GNAO1, GNAQ, GNB1, GNB2, GNB3, GNB4, GNG10, GNG13, GNG2, GNG3, GNG4, GNG5, GNG7, GNGT2, GPR65, GRB2, GRK2, ITGB1, ITGB3, ITGB5, JAK2, LAT, LPAR1, LPAR2, LYN, MAPK1, MYC, OXGR1, P2RY14, PDGFRB, PHLPP1, PHLPP2, PIK3CA, PXN, SHC1, STAT3, STAT5B, SYK, TP53, TSHB, VWF

Column: copd-13-3733.nxml--Matrix_and_cell_adhesion
Genes (37): CRKL, FYN, GRB2, ITGB1, ITGB2, ITGB3, ITGB5, KPNB1, MAPK1, NDC1, NUP107, NUP188, NUP205, NUP35, NUP54, NUP58, NUP62, NUP93, NUTF2, PAIP1, PDGFRB, PIK3CA, PXN, RAE1, RANGAP1, SHC1, STAT3, SUMO1, SUMO2, SUMO3, SUMO4, TLN1, UBE2I, VASP, VCL, VWF, ZYX

Column: copd-13-3733.nxml--Virus-associated_genes
Genes (56): ATG7, ATM, CDC5L, CHMP6, DDX1, HERC5, IRF3, IRF7, IRF9, KPNB1, NDC1, NUP107, NUP188, NUP205, NUP35, NUP54, NUP58, NUP62, NUP93, OAS1, OAS2, OAS3, OASL, PARP1, PARP2, PML, PPIA, RAD51, RAD51B, RAD51C, RAD51D, RAE1, RIGI, RPL12, RPL13A, RPL18, RPL18A, RPL8, RPS15, RPS3, RPS9, SFPQ, SFR1, SUMO1, SWI5, TNF, TRIM34, TSG101, VPS28, VPS37A, VPS37B, VPS37C, VPS4A, XRCC2, XRCC3, ZC3HAV1

Column: copd-13-3733.nxml--Others
Genes (66): ACACA, ACACB, ACE2, ADRB2, AFG2A, CEPT1, CERS2, CIDEA, CIMAP2, COL14A1, CPB1, CPS1, CTPS1, FAM168B, FOS, FXYD1, FXYD2, FXYD6, FXYD7, GART, GCC2, GM2A, GMPS, GNA14, HSD17B12, HSPA12B, HSPA5, HSPA6, HUWE1, IFT122, IFT140, IFT172, IFT52, IFT57, IFT80, IFT81, IFT88, KCNJ2, KCNJ4, MKS1, MOCS1, MOCS2, NALF2, P2RY13, P2RY4, P2RY8, PARL, PARP10, PRPF19, PRPF6, RBBP4, RTCB, SH3GL1, STAT5A, SUPT3H, SUZ12, SVEP1, TSLIG1, TSLIG2, USP20, USP22, VPS36, WDR19, WDR35, YEATS2, YIPF6

Column: copd-13-3733.nxml--Unnamed_5
Genes (19): ACE, BICD1, CHRNA3, CHRNA5, CRHR1, CYP1A2, EGF, EGFR, FAM13A, FGF10, FTO, HHIP, IREB2, KCNIP4, LTA4H, MUC5AC, MUC5B, SLC6A4, TP53

Column: copd-13-3733.nxml--Unnamed_6
Genes (19): ADRB2, ADRB3, AGTR1, APOE, CFTR, CLASP1, CYP21A2, DEFB1, GC, HRAS, HSPA1A, HSPA1L, LTA, NAT2, SCGB1A1, SERPINA1, SERPINE1, SFTPB, TF

Column: copd-13-3733.nxml--Unnamed_7
Genes (12): BCL2, CAT, DBP, GABPA, HCK, HSPA1B, MTHFR, OGG1, PDE4D, SPAAR, TCEAL1, VEGFA

Column: copd-13-3733.nxml--Name
Genes (20): ACACA, ACACB, CAD, CXCL8, GART, GMPS, HSPA8, LRRK2, MAPK1, MYC, OAS2, PHLPP1, PHLPP2, PIK3CA, POTEE, POTEF, POTEI, POTEJ, RIPK4, TP53

Column: copd-13-3733.nxml--TP53
Genes (48): AHR, CDX1, CDX2, CEBPA, CPEB1, E2F3, EBF1, EGR1, EHF, ELF1, ELF5, ELK1, ETS2, ETV7, FLI1, FOSL1, FOXA1, FOXA3, FOXJ3, FOXL1, FOXM1, FOXO1, FOXO3, FOXP3, GABPA, GATA1, GATA2, GATA3, GATA4, GTF2IRD1, GUCY2D, HDAC1, HMGA1, HOXA13, HSF1, HSF4, IK, ING4, IRF1, IRF7, JUN, KLF17, KLF2, KLF4, KLF6, LHX2, RUNX1, ZNF354C

Column: copd-13-3733.nxml--IL-8
Genes (47): CRTC2, ETV4, GLIS3, MEIS1, MTF1, MYB, MYCN, MZF1, NEUROD1, NFATC2, NFATC3, NFATC4, NKX2-2, PAX4, PITX2, PLAGL2, PRRX2, RARB, RELA, SALL2, SATB1, SMAD2, SMAD5, SOAT1, SOX10, SOX11, SOX17, SOX18, SOX30, SOX4, SOX9, SPI1, SPIB, SREBF1, SRY, STAT3, TCF4, THAP1, USF2, WT1, YY1, ZBTB44, ZEB1, ZIC1, ZIC3, ZNF333, ZNF367

Column: copd-13-3733.nxml--PIK3CA
Genes (55): ALX3, BCL6, CDX1, CDX2, CREB1, ELF1, ELK1, EMX1, ETS2, ETV7, EVX1, EVX2, FLI1, FOSL1, FOSL2, FOXC1, FOXD2, FOXD3, FOXG1, FOXI1, FOXK1, FOXL1, FOXM1, FOXO1, FOXO3, FOXO4, FOXO6, FOXP3, GATA1, GATA3, GATA4, GATA5, GSX1, GSX2, HMGA1, HMX3, HOXA1, HOXA13, HOXA2, HOXB13, HOXB5, HOXC13, HOXD13, JUN, JUNB, KLF6, LBX2, LMX1A, MEF2D, MEOX2, MIXL1, MSX2, NR1H4, NR5A2, ZNF354C

Column: copd-13-3733.nxml--ELANE
Genes (20): ETV4, MYB, MYCN, NFE2, NR4A2, PRRX1, PRRX2, RAX, SATB1, SF1, SOX17, SOX4, SPI1, SPIB, SREBF1, TAF1, TBP, TTF1, USP7, ZNF333

Column: copd-13-3733.nxml--CCR2
Genes (38): BCL6, CDX2, CEBPZ, EGR3, ETS1, FOS, FOSL1, FOXA1, FOXM1, FOXO1, GABPA, GATA3, HNF4A, HOXA13, ISL2, KLF2, KLF4, KLF6, MITF, NFATC2, NFATC3, NR2E1, PATZ1, PRRX1, RXRA, SALL2, SATB1, SMAD5, SOX4, SOX5, SPIB, SREBF2, SRY, TEAD2, WT1, ZNF333, ZNF354C, ZNF641

Column: copd-13-3733.nxml--CXCR2
Genes (17): E2F3, EGR1, GABPA, HSPA1A, HSPA1L, KLF2, KLF6, KLF7, KLF8, NR2C2, PLAGL2, SP2, SP3, SP6, SPIB, ZBTB2, ZNF354C

Column: copd-13-3733.nxml--Unnamed_8
Genes (43): BARHL1, BARHL2, CBFB, CDX1, CEBPA, CEBPB, DMBX1, E2F1, E2F3, ELF1, ETV4, ETV7, FOXC1, FOXO1, GATA2, GMEB2, GTF2IRD1, HOXA13, HSF4, IK, ING4, IRF7, ISL2, KLF12, KLF4, KLF6, LMX1A, MEF2C, MTF1, MYC, MYCN, MYOD1, MZF1, NANOG, NEUROD1, NOBOX, NR2C2, PAX5, PDX1, POU3F3, RARB, RUNX1, TCF3

Column: copd-13-3733.nxml--Unnamed_9
Genes (26): CRTC2, HNF1A, NFE2L1, POLR3A, POU4F3, PRRX1, PRRX2, RXRA, SATB1, SMAD2, SOX10, SOX17, SOX18, SOX4, SOX5, SPI1, SPIB, SREBF2, SRY, STAT3, TAL1, TFAP2C, USF2, ZBTB2, ZNF333, ZNF536

Column: copd-13-3733.nxml--Synthesis_and_degradation_of_ECM_n_37
Genes (19): ATP7A, EFEMP2, ELANE, ELN, FBLN5, FBN1, LTBP4, MMP1, MMP10, MMP12, MMP14, MMP2, MMP3, MMP8, MMP9, SERPINE2, TGFB1, TGFBR3, TIMP1

Column: copd-13-3733.nxml--Oxidative_stress_n_12
Genes (17): BGN, COL1A1, COL1A2, COL3A1, COL4A1, COL8A1, DCN, FBN2, FBN3, FN1, SMAD3, SMAD7, SPP1, TGFBR1, TIMP2, TNC, VCAN

Column: copd-13-3733.nxml--Abnormal_inflammation_n_36
Genes (12): EPHX1, GSTM1, GSTP1, HMOX1, NFE2L2, NOS2, NOS3, PIK3CA, PIK3R1, PTEN, SOD2, SOD3

Column: copd-13-3733.nxml--Others_n_50
Genes (14): CCL11, HDAC2, IL10, IL17A, IL18, IL21, IL22, IL27, IL32, IL4, IL6, TNF, TNFRSF1A, TNFRSF1B

Column: copd-13-3733.nxml--Unnamed_4
Genes (16): CCL1, CCL5, CCR2, CCR5, CCR6, CXCL8, CXCR1, CXCR2, CXCR3, IFNG, IL11, IL13, IL17F, IL1RN, TLR9, TSLP
